Gene lists read by software from the paper's tables and supplementary files (Rummagene). Names were converted to human gene symbols, whatever the organism studied; row order is not kept.

Genes (947): SLC2A13, KLF5, TNFRSF21, RCN3, EHF, ATP2B4, MYRIP, MALRD1, FADS1, CACNG4, NPR3, TMC8, PCDHB4, S100P, ARC, SLC16A14, FLVCR2, MICB, NRIP1, ARGLU1, ACKR3, ADAMTSL3, MAP3K14, MSMB, CCDC150, MTARC2, HOXA5, GPR19, RASL10B, PDE9A, NGFR, RBM20, FZD4, CDH5, PREX1, PRMT2IP, PGM1, CEL, ERG, NFKBIZ, FANCA, ELAPOR1, SLC26A2, CLDN15, KYNU, SEL1L3, HID1, EVL, KCNJ11, MAN1C1, HOXB3, PCSK6, WNT6, SLC6A17, TMEM139, MEIG1, TGFB3, ABAT, ROBO3, NKPD1, PARM1, GBP3, SLC39A6, SYNDIG1, ARL4A, ANKMY1, LMO2, SPTBN4, NR4A3, EEF1A2, XRCC2, LTB4R2, CASTOR1, TSC22D3, RIBC1, SYT7, PTGS1, CP, CERS4, GOLGA7B, HS6ST2, CLIP2, PAQR6, SGSM1, USP2, SLC7A8, RORC, HCAR3, PADI3, SLC16A9, CYRIA, TCHH, PGM5, SERPINA3, ASIC1, CD14, PLGRKT, BCAS3, EPOR, RND2, NAALADL2, PRSS23, ELF3, HCAR2, TMEM52, DCLK1, CTSH, FAM107B, NAB2, SCN8A, MMP9, LHX1, STC1, BIVM, CNP, CRLF1, NFE2L3, ABCC2, PCLAF, SACK1A, AMZ1, PTPRH, IFFO2, BDKRB1, AQP11, KLF7, ZBTB10, MUCL1, CCNA1, TMEM91, RFX3, TPK1, SH3PXD2A, ANKRD10, NR2F2, SERPINA5, GPR162, SALL4, TENT5B, EXOC3L4, SPATS2L, ENPEP, TH, SERPINF1, STOM, SHANK2, HGFAC, RNF152, RASEF, ROR2, LIME1, UVSSA, IGFBP6, SYDE2, WARS1, WNT5B, PKP1, ERP27, RASD1, PLPPR3, DUSP2, AUTS2, FBXO32, C3orf52, PITPNM2, IGSF9, GOLM1, LMO4, KCNC1, ARHGEF37, DPYSL4, PHEX, PWWP3B, TFF1, THEM4, IL1RN, CAPN5, SLC25A30, ESCO2, PDGFB, MUC3A, GJB2, IGSF5, CTSV, STC2, ARRB1, SAMD11, CYP1A1, CYSRT1, LRFN2, INAVA, CX3CL1, MBOAT1, PRSS27, ADGRA2, VSIR, PTGES, KITLG, ZNF697, HIC1, ABCA12, FERMT1, TSKU, INPP5J, NEDD9, IRX4, ZNG1F, VTN, TMEM123, ABCB4, LDLRAD4, DLC1, CENPK, HYKK, PCED1B, TNFRSF14, MATK, SH2D6, KRT81, PCDH9, BAMBI, CLCN4, SLC35C1, AZGP1, SLC6A14, GDPD3, UBD, PLA2G3, CTSL, TRPV1, SLC25A35, EMID1, ZNF485, LRRC37A3, EPDR1, TIMP3, CTSC, COMTD1, MYLK4, SPTA1, HOXB2, IGFBP2, SEMA7A, C17orf58, SYNPO, CYS1, ANXA6, TBC1D8, APBA1, PRPS1L1, RAB32, ATP7B, FAM20C, EEIG2, NBEAL2, AVIL, DLX3, SOX9, PRLR, BRD3OS, SIX1, LGALS9, ACTG2, IGFBP5, HOXC4, DCAF4, DNAJC6, CA5B, SYNPO2, COL16A1, SH2D4A, ZNG1A, SYTL4, IFITM10, LDOC1, ATOH8, LYPD6B, PTGER4, SESTD1, HEYL, STON2, SIRPA, RRM2, GPR75-ASB3, TAFA5, CHRM1, SUSD2, ZNG1E, GK, OSBPL6, SPC24, SOWAHB, BIRC3, PLEKHS1, TRIM31, HNF4G, ADGRF4, SERHL2, MAPT, MICAL2, SEMA4G, GDF15, SEMA3B, CENATAC, DONSON, PRR5-ARHGAP8, ENC1, LINGO1, CMBL, ACOXL, ZNF530, RTL5, SOCS3, FAM110B, BDKRB2, SLC24A3, SPRED2, YJEFN3, CYP2S1, ABLIM3, CHST1, RASAL1, NR4A1, FAM167A, GPR35, CEMIP, TRNP1, ARHGEF6, TMPRSS2, OGDHL, BMP8A, BTG2, PALD1, MUC20, NR6A1, PALM3, SLC22A5, CXCL12, BAIAP2L1, S100A1, C2CD4C, PLPP3, ADM, ANKRD13A, DISP2, ZGRF1, APOA5, CPNE7, TLR3, SLC28A1, DHRS3, S100A6, BZW1, ENTPD2, HIP1, KIF1A, SCNN1A, COL9A3, RFTN1, SKAP2, ENHO, IKZF2, TACC1, SAT1, ITIH6, ASS1, FGB, VASH2, ODC1, CIB3, SMC1B, TRAPPC14, ADAM8, ADARB1, AXIN2, AHR, CLCN6, FIRRM, IDH1, REC8, ZBTB46, KCNK5, GGT1, PCDH19, MBP, ITPKA, CACNA2D2, CFAP45, SLC27A4, HOXA4, CFAP206, TMPRSS4, SMIM10L2A, VXN, SHC4, RANGRF, COL7A1, TTC32, ZNF385C, CD36, CXCR4, GAS6, SRI, OLFM2, ARHGDIB, MAP3K8, SEPTIN6, COL27A1, FAM174B, FCGRT, CTNND2, HOXC13, TIMP1, EHD3, ID3, C21orf58, CYP26B1, LDLRAP1, BOC, MMS22L, IGFBP3, PADI2, SEMA6B, IL11, PLXDC2, GPR157, FFAR2, GLS2, KCNK2, PRICKLE4, KCNMB4, RBM14-RBM4, DNM1, IL4R, SELENOM, LCN2, TP53INP1, C3orf70, ADM2, MYCN, CENPV, GABRP, ADCY5, GPC4, IL36RN, BCO1, ZNRF1, KRT17, TRIM9, THBS1, KCNH2, SNX10, MAGED1, COL6A2, ACHE, ZNF503, AEBP1, NPTXR, STX1A, MMP16, ANKRD36, HS6ST3, TSACC, PIDD1, PXDN, RELT, KCNF1, NCOA7, PRPS1, PRPH, RPL39, BCL2L14, RASL11B, EFHD1, KNDC1, HOXC11, AKR1C2, PLEKHM3, CCDC170, TPCN1, H2BC17, ACSL5, ALOX5, TGM2, B4GALNT3, IL17RE, ERAP2, SCG5, MUC5B, OGFRL1, NCMAP, AIFM3, PHYH, CARD6, PSG9, HTRA1, APLP1, LTB, H2BC21, STRIP2, LRRC73, AHRR, DNAI1, SCN4B, MYEOV, KREMEN1, LOC389831, IRX3, GPR135, ADAM19, C1orf115, SHISA2, SHROOM1, SMYD3, PDE4B, NMU, LIMCH1, GATA2, ZMIZ1, RIIAD1, ECM1, MYCL, CKMT1A, ABLIM1, RGS2, CRACD, CYP26A1, ETNK2, SELL, PTCH1, TNFAIP2, SEPTIN11, GPER1, STING1, FOXC1, PATL2, BMP7, LMTK1, FRMD5, CCDC183, ASAP3, KNTC1, PTBP2, GALNT14, ANKRD22, PLEKHF1, TMEM51, DOK7, GCNT2, PIP5K1B, RBMS2, ST3GAL4, KRT10, ST8SIA4, ERVMER34-1, WNT10B, CNR1, TMEM42, DEF6, SLC34A3, FAM3B, MAB21L4, UPP1, GUSB, IGFL1, TNFRSF11A, UTRN, CRISP3, MAOA, ZSCAN12, IRF6, GOLGA8A, SAMD12, AMH, IL1R1, SLC30A4, ME3, STRA6, DBN1, NRCAM, RFESD, SH3PXD2B, MAMLD1, SH2D5, AHNAK2, MATN3, SOAT2, ID1, STK39, KIF18B, ANKRD34A, ZNG1B, ADRA2A, MDK, CNTFR, LIMK2, TBX3, SMAD6, ELFN2, LIMA1, H2BC26, RHOU, MAG, CSAD, ATP8A2, LGALSL, ST3GAL5, SCART1, OPRL1, NMNAT2, CD44, RBPMS, ACSL1, NANS, HK2, STS, LYPD3, FDXR, TMCC3, GPAT3, SLITRK4, SORBS1, IQCN, CSRP2, AMOT, THBD, LAT, PRXL2A, PRAG1, TNFSF15, SPIRE2, ZNF185, PCP4, PALLD, PACSIN1, DSCAM, NEXN, GHR, IGSF3, FAM149A, ADGRB2, GDPD5, CDKN1A, SLC26A1, CYP4B1, SLC7A2, FRMD3, MAT2A, BCAM, KRT15, KREMEN2, ABCC4, TMEM63C, MELTF, NTN1, DUSP4, PLA2R1, ABTB3, TMPRSS3, B3GALT5, MMP25, SULT2B1, BAG3, FHL1, TSPAN1, CCL2, NPNT, METTL18, SLC22A17, CGA, DCPH1, EFEMP1, EDN1, APOA1, CCN2, UPK3B, IRX5, TRPV6, PAQR5, ADAMTS19, KLHDC7B, ANKRD30B, NMB, TGM1, SLC22A4, MROH6, SPTSSB, TSPAN14, UPK2, BRINP2, SCN1B, EPHB4, TM7SF2, SARDH, TYRP1, RGS10, CDKN2D, HCAR1, NRXN3, RASL11A, CLK1, NAV1, AMPD1, SLCO3A1, RND3, IQGAP2, RHOBTB2, FBXO27, PDE5A, GYG2, DKK1, LTBP1, PCDH8, CCNE2, RAMP1, REEP6, STEAP4, EPAS1, SMAD3, ORC6, XYLT1, GNG7, TIMP2, GMPR, CACNA1H, CYP4F3, RNF207, GBP4, PDE4A, CD68, CALHM6, TINAGL1, CRAT, ATF7IP2, CRABP1, CLSTN3, DOK4, GJC2, GNAZ, CLEC7A, LRRN1, C1QL1, APOC1, BCL2L2-PABPN1, PRDM1, CLMN, KDELR3, ARHGDIG, OVOL2, ANKHD1-EIF4EBP3, MYO16, FAXDC2, AOC1, CELF5, ZNF239, DNA2, LENG8, MAFA, INHA, FOXA3, S100A7, SEMA3G, SYNE3, PHLDB2, CLIC3, CCR1, SEPTIN4, ITPRIP, IL27RA, RBM24, ZNF91, GJB3, CYP24A1, ABCA4, KALRN, GSDMB, SIPA1, RIPOR3, SLC39A8, CHRD, PRKCD, ENOX1, VIPR2, PLEKHB1, DEPP1, PLLP, DEGS2, ZDHHC11, TMEM150C, LXN, BMPR1B, MGP, GPR39, EFS, TNFSF10, PRRT4, GPRC5A, TRIL, FBXO39, SPEG, CHST8, FAR2, RND1, ARL11, HPGD, ERRFI1, PDE3B, PGM2L1, PDE4D, FGD3, PYGL, ACP5, CCN1, DNHD1, L1CAM, TRIM2, EFNB3, CD83, ZNF710, LRRC69, RTN4RL1, RADX, LARP6, RHOBTB1, SNED1, CILP2, QPRT, CHST11, DOCK8, FAM78A, NPIPB3, FAM25A, VWA2, TGFBI, RAD54B, COL12A1, MIDEAS, PAOX, CKMT1B, HSPA2, CTSS, BCL3, MGAT4A, DIRAS1, INTS6L, PLA2G10, PDCD4, PLEK2, CD8A, CDC42EP3, CDSN, GPX2, CRIM1, CENPH, S1PR3, RUNDC3A, QRICH2, RMND1, MMEL1, ADORA1, HOXA1, SMOC2, NXPH3, ST6GALNAC2, RHOB, SMTNL2, GABBR2, MYO18A, SPACA6, MPPED2, EGFR, CD22, DNAAF19, ARHGEF4, ESR1, TNS2, ERI1, SCIN, SAMD9L, DALRD3, SH3TC2, TMC5, RAB3IL1, RPGRIP1, ESR2, TTC7B, RSKR, NTSR1, TENM3, EML1, NPPC, SPOCK2, FANCD2, SC5D, GAD1, TIA1, CELF3, IDO1, CLEC2D, EDN2, AKAP7, CCN5, RAI2, NTN4, PLAC1, CASP9, OTUD3, RAB31, NPC1L1, CYBRD1, GSTM4, DPF3, ABCA5, TNFRSF11B, SEPTIN3, TM4SF1, RAB26, SNAI3, BICRA, DGAT2, CTSF, TNFRSF10C, BIN1, GPR37L1, PROCA1, LRG1, FLT1, CD9, CD274, RAPGEF3, EFNB2, SMPDL3A, PLD6, ALDH3B2, TRIM69, CYFIP2, C9orf152, POU2F3, PPP1R3C, SMCO4, CKB, HSPA12A, FGFR4, TPD52L1, PDGFRL, SLC1A2, LTB4R
Column: 41598_2021_86544_MOESM2_ESM.tsv--genes
Caption: learn variance collectively across multiple genes. Practically, our bootstrap method simulates replicates of the \documentclass[**1**]  Supplementary Table 1

Genes (1502): CLEC2D, GGH, FCMR, MICAL1, TCOF1, KLHL24, CGNL1, ENOX1, PTPRJ, EHD3, INPP5J, ENC1, NDUFAF8, NPC1L1, GOLGB1, TSC22D1, MME, ARL3, DHRS2, VPS13D, NTNG1, SLC22A5, IQSEC3, TFF1, PPM1E, DUS3L, NT5E, DSCAM, CACNA1D, GSG1L, BBS1, SLC36A4, RBKS, TFAP2C, AMPD1, IL1RAP, HIVEP2, DIO1, CEACAM5, PINK1, CORO1B, CCNG2, ADM2, PRIMA1, H2AC11, SLC4A10, MERTK, BACE1, OSTF1, TLN2, DYRK1B, PLEKHS1, FUCA1, TPK1, CCNA1, STC1, BTG2, CYP24A1, FAM234B, ITGA9, MYEOV, NR3C2, GAL, NRIP1, ADCY3, CALB2, SHC3, FAM81A, ID3, RAD54B, PPFIA4, TH, FAM110B, RBL2, IL20RB, SACK1A, MASTL, NEDD4L, MYO6, RPL22L1, MRPL11, ADAMTS9, RIIAD1, NR3C1, SH3BGRL, TNFRSF21, DISP2, TNS3, HSPA12A, GJA1, NXNL2, SH2D3C, EME1, EPB41L4A, MDGA2, TGFB3, CAPN5, IQCN, NXT1, PAQR5, CTPS1, CACFD1, SOAT2, CTSD, C5AR2, ITGAE, E2F1, ZBTB47, GPR143, KRT15, ITPRIPL2, TMEM86A, RBP7, MOCS2, TRPV3, TGFBI, RORC, FAM216A, TRIP13, MMEL1, LONRF2, DRC3, PGBD5, BMF, ANKRD30B, CCR1, HTR1E, HDDC2, GPR160, NPY1R, NKAIN1, MGAT3, ORAI3, SELENOM, PLIN5, ZMIZ1, GRHL3, CLMP, SEPTIN3, BGN, ADA, KAZALD1, LOXL4, BTBD9, PDZRN3, GPR135, KRT81, NLGN4X, PCNA, TUBAL3, COL9A2, TSPAN31, RFTN2, ARHGAP24, LNX1, ITPK1, ZNF492, DRAM1, PTBP2, COL21A1, DPYSL4, SEC14L2, LYST, GPRC5A, PIK3R3, C12orf75, SLC16A2, CXXC5, ARHGEF28, IFRD1, UHRF1, HEBP1, FAM107B, FGF13, BLM, CHPT1, NTN4, HYAL3, KIF13B, GLRA3, H2BC21, SYNPO, CD24, CDCA5, CHRD, ZNF488, CA8, LRR1, PTK2B, SLC8A1, LMO3, CERS2, TRERF1, PKD1L2, BHLHE40, LTBP1, C9orf72, PSCA, RASGRF1, H2AC6, BMP7, TLCD2, RTN2, SLC16A9, VGLL1, CDCA7, TMEM217, BCL2L14, TM4SF1, SPRY1, B3GALT4, ADAMTSL3, H4C8, KMO, CAMK2N1, ANTXR2, APOA1, TSKU, RAB18, TMC4, FGFBP2, ACTL8, SDC2, SLC26A2, CERS4, SMTNL2, JAK2, CDC42EP3, CHRNA5, LYPD1, EDIL3, CLU, GCSH, MZT2A, RPL9, DNA2, SUSD6, FGFR4, ZIC2, TESK2, HR, MGP, RAPGEF3, PLEKHF1, LYPD3, NEBL, ARID5B, SYNGAP1, ARFGEF3, DMRT2, MAOA, CLMN, EPAS1, FOXC1, SLC44A2, PLPPR2, SKA1, CACNB2, GASK1A, SERPINB9, VIPR1, C1GALT1, FBXL6, ADCY7, ARMCX3, CREBRF, HAPLN1, SPSB4, HSH2D, RAB26, FAM43A, TBC1D8B, BCL6, GPAT3, ZDHHC22, ATOSA, GATA4, GCK, ZBTB10, AHRR, HSD11B2, DEPTOR, DIPK1A, VTCN1, RIPOR1, CRABP1, NPY5R, HERPUD1, SH3BP5, TUBB6, SCNN1B, GLB1L2, RPRM, CLN3, PUM3, CORO2A, COL28A1, FZD4, SAAL1, MISP, CEACAM7, MCM10, CSPG5, TPRG1, ERBB2, SNX25, MB, TNFRSF11A, CDC45, CCL28, METTL27, FAM161B, ARTN, MUC20, RNF128, HPSE, TACSTD2, C2orf72, DNASE1, RAD51, CAMK2B, GBX2, DDR1, SESN3, DEGS1, VWF, APOBR, VAMP2, MAD2L1, PRR7, CGAS, PCED1B, H3C6, SLC3A2, DCTPP1, MYLIP, UTRN, TGFA, TYMS, GPR68, ZNF467, CCDC170, HCAR2, ATP7B, NAP1L5, ERCC6L, SLC25A25, TSPAN12, ITGA5, NRGN, PCDH19, GPRC5C, RASD1, TMEM135, ME3, TEX14, FAM25A, PMEL, CPEB4, GFRA3, SIM2, SLC19A2, TFPI, RUNDC3A, PIP, PPP2R5B, KIF12, FOXI1, FAM178B, CA12, CMSS1, IL20, FAM111B, SLC68A1, NELL2, GFRA1, S1PR5, SPMAP2, C12orf60, KCNC1, HCAR3, NPNT, STRIP2, IGFBP5, NBEAL2, LIF, CLPSL2, ALPK3, NCAM2, ACP3, CPEB3, CDYL2, IGFALS, CTSO, SMKR1, RANBP1, CENPU, CYB5R1, B4GALNT1, STAT5A, SELENOP, SCNN1G, SSBP2, SIDT2, LEF1, SPINK4, ATRNL1, POLR3G, LMO1, HOMER2, SEMA3B, EPHX2, NBR1, INSYN2A, CCNB1IP1, NUDT4, SYBU, EBF4, TPBG, CPNE7, RUNDC3B, GALNT7, SOWAHC, SERPINA1, TMEM17, PRELID2, MCM2, PACSIN1, FAM161A, YPEL5, NYNRIN, TJP2, TAOK3, DPF1, SLC2A10, PTK6, PGK2, PRDX4, MUC1, TMEM171, HSPD1, TCAF2, EPB41L5, CFAP206, ZNF396, LRRK2, TMCC3, WDR12, NEU1, SVOP, FAM13A, RAP1GAP, OCEL1, NT5M, SVOPL, NMRK1, PVALB, RIBC2, CASP9, EGR3, ABCG1, ACOX2, MEF2D, SPOCD1, CCDC110, BEX4, SLC6A9, IGDCC3, ABCB4, SLC27A2, SGSM3, CCDC88A, FABP6, GRB7, SERPINB1, CHD6, CCDC159, RFESD, XRCC3, EFEMP1, DYNLT3, BCL3, SGCG, KIAA1549, DALRD3, ACSS1, ABCA4, CSTA, PCLAF, HERC3, NTN1, ASCL1, SULF1, B3GNT8, ST3GAL1, PDZK1, PKIB, C1QTNF6, ACOT7, TMPRSS3, SHROOM1, YPEL2, PID1, SLC11A2, LCOR, PRR15, MIF, SLC34A3, TMC6, RBM24, C3orf70, HPGD, CLDN4, RNF144B, GPC2, SH3TC2, CD68, SHISA9, SRGAP3, C1orf226, H1-4, KRT86, KAT2B, FAM228B, IL19, PRKCH, AMTN, TUBB, SLC52A3, ZG16B, H3C2, DDIT4, BCL2, PLIN4, FHL1, KRT7, TENM1, ITPR1, PLEKHB1, MYBL1, ZFHX3, LIMD2, MCM7, TERT, HPS3, RHOBTB2, GHR, A4GALT, CFB, CEP78, NLN, PTPRU, OSBPL10, OVOL2, ADORA1, RNF39, SAP30, CAV2, SMIM31, PLEKHD1, PNP, BIRC3, SACK1B, RNF103-CHMP3, TBX6, RND3, TMEM45B, COPZ2, NEMP1, AMBP, CCNE2, CRACR2B, NEFH, LYAR, ZNF704, CA5B, KAT6B, INSYN1, PLA2R1, WNT10B, PRSS22, RAD51C, ADGRD1, PGM5, SCD, DPP4, TMEM178B, PATL2, MEIOC, RNF152, MRTO4, ALDH4A1, FAM110C, RRM2, CENPW, ARNT2, ADRA2A, USP31, ABCC6, TUBA8, COL12A1, CXXC4, PDSS1, NAB2, SERPINA3, MAD2L2, IMPA2, FRK, OPRL1, XK, RND1, MYB, PTGR1, TRIM9, SECTM1, PPFIBP2, CNKSR3, KIF15, SNAP23, SMPDL3A, CCDC183, THOC5, COL2A1, DCAF4, AXIN2, RET, SLC17A9, VGF, IRF2BPL, MYO7A, IL27RA, SPC25, SYCP2, TFAP4, TFEB, H2AC13, SFXN2, PCDH1, BATF2, UPP2, TRAM2, CDK1, CERK, KCNMA1, OSBPL7, TOM1, RPS17, SACS, C19orf38, TCIM, LOXL1, RAI14, PLK4, RPL21, ABHD17C, APOL3, TOM1L2, NUAK1, ABTB3, IL4I1, BLNK, MYBL2, SLC38A1, FAM171B, ARRB1, MATK, CYP4F2, KRT13, UBE2H, SLC22A23, PCP4, NEURL1, NOS1AP, RCAN1, SUSD3, PUS1, VILL, SHANK2, CFAP53, RAPGEFL1, PRIM1, SPIRE2, WNT2B, SYTL1, ZMAT4, BAG2, SREBF1, FGD3, SLC26A1, CREB3L1, ZNF534, EEPD1, PRRT4, F3, IL24, PDE3A, MAML2, MGAT4A, SEMA4A, COMT, CHADL, MAP2, BLMH, SLC39A13, FANCB, PPT1, MUC16, RNF213, CHST10, LRBA, FHL2, FBL, RHOBTB1, UMODL1, ATP6V0A4, SKP2, FBLN5, SLC12A7, CENPP, TUBB3, RPS6KA5, DTL, S100A16, TP53INP2, TMEM64, ARMCX6, ARHGAP32, CARD19, GLS2, HEG1, CD82, HBP1, NANOS1, TIAM1, MMP16, GINS4, GABRP, SELENBP1, IL17RC, NAV3, CCL17, TTYH1, FBP1, DHRS1, PPL, LIMCH1, NEURL2, PMP22, SOX9, ESR1, HOXB13, GFAP, MTHFD1L, SLC12A5, POU3F1, PKMYT1, PAK1IP1, RUMY2, RILP, RAB37, ALAD, LHX4, SLC11A1, HOMER3, NCCRP1, ENTPD1, RIPOR3, LAMC2, NFATC4, UBE2S, PDE4B, SPRED1, SLC25A19, UGT2B15, LRRC56, TMEM139, PDE3B, ATP8A1, ST6GALNAC2, CAPN8, SMPD3, ST8SIA4, CD55, MORN3, CLDN9, AMZ1, DOCK11, SMIM5, CYP4B1, NIPAL3, TUBA1A, DNAI1, CACNG6, CSGALNACT1, TECPR1, GRAMD2A, TBC1D2, NXPH3, FUT9, TMEM255B, PDE1A, RNF125, PLCE1, PXMP4, BFSP1, SPTBN5, TNS2, SAMD11, LMOD1, UNC119, RARA, KRABD2, LDLRAD4, GFI1, PUS7, ADAMTSL5, IL17D, DYRK3, TMA16, HELLS, ZBP1, SALL4, DNAH14, GREP1, CKMT1B, BFSP2, S100A7A, NCALD, GDPD3, FMN1, PPP1R1C, ANKRD34B, SUSD4, LRP10, ABHD4, ANKDD1B, H1-3, RAB7B, FBN2, RNF224, LIPH, FRAS1, FIRRM, PLLP, DUT, DEGS2, DOK7, GREB1, CEACAM1, EXO1, SORBS1, LRP2, CHRM1, TP53INP1, ARHGAP18, NOC3L, RGS6, ECH1, HSPE1-MOB4, CAMKK1, MMAA, TYRP1, CFAP54, C1QBP, PBK, TFAP2A, CHN1, FKBP5, NUMA1, NFAT5, NQO1, CENPK, PAK1, FKBP7, RFC3, SFXN4, MND1, RASGRP1, GPR20, MYO18A, GJB3, AK8, GLA, CRIM1, APOD, SGSM1, DMC1, RHOD, RIMS4, CTDSP2, CDK5R1, ZMAT1, FLVCR2, H3C10, GPD1L, PALD1, GPER1, RIBC1, DEPP1, CYBRD1, CATSPERB, SLC6A14, SLC5A8, ATP8B2, MYRF, ELOVL2, SLC16A5, HOPX, NDUFAF2, DONSON, CST9, H1-2, RTN1, TMEM150C, RERG, CEP43, HID1, SLC9B2, CTSF, FHL3, CDC6, ERBB4, ARMCX2, LIMA1, CCR3, KITLG, SLC35D2, TMEM106A, EFHD1, PCLO, RGCC, TMEM97, MXD4, TGM2, AREG, ATP6V1C2, UBE2QL1, TMTC3, EML2, BCAM, SLC16A1, RRP9, NBEA, KLHDC7A, ALDH6A1, CDKN2B, PLEKHF2, CTNND2, TEX30, PGF, RNF223, IL11RA, FAM3B, GTF2IRD2, FEN1, IQGAP2, RTL5, DGLUCY, ORC6, MFSD2A, PLEC, DPYSL5, PIM1, KHK, LITAF, WDR4, POU5F1B, CAPN9, NAV2, SLC2A1, ANKRD13B, ASAP3, CTSC, KLF9, TPD52L1, KLC4, CHRNB4, RBBP8NL, KCTD6, PADI3, THUMPD2, PRSS8, NTSR1, NATD1, NABP1, LRRN2, BTG3, ENHO, HDAC5, NT5DC3, CCDC148, SLC5A12, SLCO5A1, DAB2, SLC47A1, CREB3L4, DQX1, CYSRT1, TRIL, ARHGEF37, POPDC3, FN3K, CHEK1, FGFBP1, TSC22D3, YPEL3, TGM1, MYLK2, DBP, ZFYVE1, H2AZ1, KCNN4, METTL1, ATP2A3, YBX1, CCDC125, GSTA4, EPHA10, TSPAN1, VAMP5, MFAP3L, RHOBTB3, SP6, GRIK4, CTNNAL1, ST6GAL1, GPR19, RAI2, FIBCD1, SLC4A8, WDR76, P2RX2, CDC25A, PLEKHA4, DLC1, CCDC85B, C2CD2, RNF43, FOXN1, SGK1, IRF6, CYRIA, PLCB4, DYNLRB2, EPHA4, REEP5, ADCY6, HPRT1, PNRC1, LRRC49, FOXO4, BRI3BP, RORA, HAUS1, LYRM4, NDST1, CANT1, CYP26B1, CCM2L, ANKRD36, IL17RB, PALM2AKAP2, GAB1, FOXO1, FFAR2, PHOSPHO2-KLHL23, CPLX2, SIAH2, HSP90AA1, PPOX, XRCC2, DCAF4L1, MAPK4, C1orf116, MICAL2, DDO, DPF3, ELF5, LDOC1, PWP2, IPO4, SBK2, ZNF528, GNAO1, LAMB2, C3orf52, BRINP2, PPP1R3C, SLC17A5, RELT, MMP25, LIX1L, PTPRQ, SLC12A8, PMAIP1, BOP1, NCAPG, ELFN2, SEC16A, SERPINA5, LRG1, FAM149A, WNT3A, CEACAM6, NPR3, PERM1, C9orf40, ALDH3B2, TRAK1, BIK, OLFML3, C9orf152, SLC1A2, ELOVL5, APOBEC3H, SLC12A2, NOX5, H2BC18, NOP56, MTHFR, TPM1, ZNF367, ANO1, RCL1, UGDH, SNTB1, CGN, KCNJ13, MANEAL, CPNE4, GAREM2, KAT2A, PIK3IP1, COCH, EXOC3L4, C19orf33, IGFBP4, C6orf141, IFRD2, TNFRSF14, TMEM63C, LOC389831, GGT1, RHBDF1, ZNF730, ENPEP, ARHGEF6, DOCK4, PHLDB2, HOXA11, AURKB, MIMS2, SMOX, MR1, GRIK3, OBSL1, NPM3, PNPLA7, SPDEF, TBC1D9, RFTN1, PGR, P2RY6, VXN, POU6F1, MAGEC3, CHST15, JPH2, PTGER4, CYFIP2, FASN, KRT32, ARHGDIG, EFNA1, SLC7A8, SFMBT2, DNAAF19, SPRY4, SMOC2, DYRK4, SASH1, ADAT2, MNS1, HSPA8, SLC2A14, BAMBI, ANOS1, ADAM11, PROM2, NEMP2, REL, PBX1, CDKN1C, ECM1, UPK2, BARX2, CAMK1D, SNAI1, RAMP1, UBE2T, INHBB, PLAC8L1, OPLAH, TRIM54, ANKRD2, CDKL5, KCNC4, THOC1, HCAR1, SIRT4, RTP4, TMC5, IL17REL, AARD, RPS2, RHOV, NECAB2, CAB39L, RBBP8, ABCC5, LIMK2, MKNK2, GINS3, KIFC3, RASSF4, CCDC138, NEIL3, DMRTA1, APOC1, EFR3B, LOXL3, BEGAIN, LDLRAD3, PLEKHA7, ZNF703, NUPR1, PBXIP1, H2AC17, TACC1, BTG1, LYPD6, BCL9L, CTHRC1, TRPC6, PHYKPL, IL1R1, PLEKHN1, RAB3D, NR5A2, SORL1, S1PR3, SV2C, ERBB3, CHST8, RADIL, CDON, F5, SOX3, RUMY4, TARP, YIPF1, HGD, MPPED2, MAT1A, ZDHHC7, PRSS23, NREP, HSPB8, CXCR4, TIPIN, GPR146, VAT1L, MYO1B, LTBP2, IGSF3, KIAA0513, TLCD3A, TP63, NCS1, KCNK5, SDK2, EMP1, SERHL2, SUSD2, TCP11L2, COL24A1, IFITM10, CCDC34, HIPK2, ETFRF1, GABARAPL1, CELF3, CYCS, PDLIM3, IRS1, ANK3, RIN2, LIN7A, RSPO1, MIA3, NRK, EPHA6, TMEM150A, TMEM38B, ABLIM3, BOD1L2, RUMY1, ARHGAP31, SLC66A3, NEIL2, SEMA3G, ITGB6, KIAA0319L, PLA2G4C, PLEKHA6, CKS1B, DRD1, TMC1, PTH1R, RAB27B, TIMP3, CCL5, NOP16, CCDC150, ATP2C2, TMEM8B, TUBA3E, ARHGAP36, CD109, PIERCE2, IGSF1, SYN3, PAG1, CENPH, ACSL3, ORC1, CD74, SYNDIG1, CCN5, INHA, OR2B6, CLSPN, CRAT, ZNF711, EFHC2, TACC2, TUBB2A, SLC7A5, CHAC2, H2AC15, BKGD, H2BC5, OTOF, NECAB1, IFFO2, ABCC3, SYTL2, PLCD3, TUBA3D, NR4A2, PGLYRP2, KATNAL1, NDRG1, H2AC8, GPX8, PLXNA2, FGFRL1, KCNK2, FBXO32, DNAAF11, CELSR2, CALML4, PARVB, LRRN1, ANKRD34A, TK1, SHC4, TTL, FAM20C, CTF1, SRM, ACY3, GALNT10, SDC1, CXCL12, GPR153, IBSP, SYNGR4, HOXC8, PLAAT4, TOMM40, CEMIP, RAB36, FAM131C, TUBA1B, CALML5, SLC29A1, AQP3, S100P, MAG, SLC22A31, MVP, CDK6, JAKMIP1, H2BC17, ING4, RECQL4, PSD4, ANKRD18B, PSMG1, AMIGO1, POU2F3, FKBP4, PUS10, ATP8A2, ERMP1, HS6ST3, APOC3, GUCY2D, NHSL1, TLE6, GAD1, ARHGAP12, SH3BP4, OLFM1, CMYA5, DDIAS, AOX1, TMEM268, PLAC1, JAM2, C3, PTPRN2, SPTLC3, ATP9A, APBB2, CTSK, PPARA, KCNQ4, PAXX, HILPDA, ITGB2, AGXT2, ISM1, KDM6B, ALDOC, H3C4, USP30, MUC3A, PGCKA1, SYTL5, PDCD5, DLK1, NBPF1, DSCC1, TNFRSF10C, MID2, PTPRCAP, PDE10A, ZNF750, SH3TC1, EPN3, SRMS, FJX1, LRRC10B, OTULINL, C1orf115, PTGES, TIMM10, LCA5, SNX24, DUSP10, RENBP, CALCOCO1, CRISP3, KLF10, CYP4V2, NTRK2, CBLN3, ERFE, COPS9, CRACDL, ACSM3, KCNK6, LEMD1, PDGFB, WNT9A, PNPLA3, TRAP1, SUOX, BCAS1, RAD54L, NIPAL1, ZNF217, TMEM140, COL4A3, S100A7, SEC14L5, ACHE, TTC9, GPRIN1, SMPD1
Column: 41598_2021_86544_MOESM3_ESM.tsv--genes
Caption: We performed intersection of existing ChIP-seq data**3**  Supplementary Table 3

Paper: PMC8012374
